Paper: PMC9555339
Source: Rummagene, which extracts columns of genes from supplementary tables. Genes are given as human symbols even where the study used another organism, and not in the table's order.

Column: nihms-1832242.nxml--Gene_of_Interest
Caption: pronounced differences in their spatial expression between Normal and nonobstructive HCM conditions (summary in **Table 3**)  Differentially Expressed Genes in Nonobstructive HCM with Pronounced Changes in Spatial ExpressionABCA10ABCA6ABCA8AC010680.1AC010680.5ADH1BAGTC1RC1SCCL21CD74COL1A2CPEEMC10FABP4FBLN2HES1HES4HLA-DRAHLA-DRB1IGFBP5MEG3MMRN1MS4A6AMYH7BMYL2NDUFA4L2NEBLNPPBPDGFRBPLA2G2APTGIRRP11–394O4.5RP11–532N4.2SAT1SLC8A1SORBS2SPARCSPP1TFPITMSB4X
Genes (36): MYL2 SPP1 IGFBP5 CPE C1R SORBS2 NEBL CD74 SLC8A1 AGT FBLN2 EMC10 ABCA10 ABCA8 FABP4 C1S COL1A2 HLA-DRB1 NPPB ADH1B PLA2G2A PTGIR HES4 ABCA6 CCL21 SAT1 TMSB4X HES1 PDGFRB MS4A6A COXFA4L2 MMRN1 HLA-DRA TFPI MYH7B SPARC
